Gene lists read by software from the paper's tables and supplementary files (Rummagene). Names were converted to human gene symbols, whatever the organism studied; row order is not kept.

Genes (2321): SORT1, NABP1, MAPK1, NF1, MAP3K11, KCNV1, DYNAP, OR5M10, IKBKG, HNRNPA1, LGR4, BECN1, H2BC18, KCND2, ATG5, PLA2G1B, PSMB8, SERPINB5, MEF2C, MYADM, SLC12A1, KAT5, COX7B2, TMC2, RBP4, ATIC, PDE4A, PCSK9, FGF9, ASL, SYNE1, MPP3, ASIC2, GUCY1A1, CCL11, PRKAB2, STAR, TIMP3, UGT1A9, INHBA, BATF, MAP3K1, COPS7A, NUP93, NDEL1, POU2F2, MAG, EPB42, SORBS1, CATSPER3, BEND3, CPSF1, IHH, PAX6, ATP10D, EPOR, RAPGEF3, CPT2, CPT1A, TSPO, NRP2, SCD, NRCAM, EIF2B5, COQ6, E2F4, ZNF385D, MTR, CRB2, LATS1, CYP4F2, RAC2, VPS33A, CDON, PDGFB, FOS, PRKN, GABRA4, GNA11, RRAGD, CDK1, TBX3, KIF23, EEF2, TMEM201, NFKBIB, RSPH1, MAPK11, SNX6, IRS1, GAA, CSNK2A1, DRD2, GSX2, RABGAP1, FGF7, PLOD1, CCR5, IL4R, NCOA1, IL6, IL13RA1, GPX1, GRB2, DCP2, GPS1, INPP5J, ISY1, ANXA8, PRKDC, MSH4, GRIN1, AP1B1, CTLA4, ASGR2, SFN, CSF3, ATP6V0A4, YKT6, PDX1, ACP5, TP63, NEK7, MYO7A, VAMP1, DNAJA2, DAPL1, SMARCA4, RAF1, PPIB, SH2D1A, FCER1A, DMRTC2, RAB3A, MRPS12, PSMD4, HEY2, SLC26A5, BMP4, NDUFB3, HLA-DQA2, TIGAR, POLR3A, URI1, HNRNPL, NME4, TOMM40, ST6GALNAC1, DDX42, TNFSF15, MZT1, GABARAPL1, KIT, PLA2G4B, DSEL, CLIC4, C8A, CHUK, DLGAP5, EPCAM, DRD1, LGI3, TNC, KIF5A, ADRB2, NME1, BHLHE41, AP2S1, SOX15, BCLAF1, SYCE2, SMG6, MUC13, EDC4, SDC4, CRTC2, RBP2, EHHADH, PCMT1, TMC1, DLX2, PLCH1, NKX2-5, MALT1, ADAT2, CNGA3, SLC22A3, DOC2A, EHMT1, TCF23, APH1A, RGCC, B2M, CX3CL1, SPDL1, ATM, IFI27, RPL37A, ABI1, FAM20C, EEF1E1, FXN, NSF, EIF2AK4, PPBP, LAMTOR3, SEH1L, PKP2, YOD1, STX1B, PRTFDC1, MAP3K15, ANO1, FOXP1, PACSIN1, RAB5A, CD82, IRF9, SOCS7, TMOD3, HTR3D, ADA, INHA, SRP9, FCER1G, CDO1, BAX, TRPC4, GABRB3, TNNT2, LRRC19, RNF41, DPY30, SUSD4, TIMM9, MTHFD1L, SLC17A5, PEMT, SOX10, CNOT10, IRAK3, CTSD, ADSS1, NKD2, ACADVL, SPRED1, CD109, ANXA4, FOXC2, CYP2A6, RFC5, PRKAB1, HEXB, DPEP1, TNKS, RNF128, PIGM, MIXL1, IMP3, ZMAT3, PRKCSH, DDHD1, HMSD, DNM2, PCDHA12, PRKCD, MRTFB, SPP1, TEX22, KEL, NPAS4, SH3GL2, DGKI, LGALS9, GNAI1, AMFR, FKBP11, PSMG1, FLT4, NOX1, DDX28, ROR2, VPS13C, EPS8, HLA-DMA, FXYD1, SMAD3, MPL, FTCD, FCGR2A, MYH11, DNMT3B, SMYD1, CP, PIK3CB, GM2A, PROM2, PM20D1, MCC, AP2A2, TOP1MT, KHDRBS1, SLC22A11, DCD, UQCRC2, RPS3, KATNAL1, CAMK2G, ACTG1, CADM1, TSC2, CA2, HDAC2, PARVA, RPL35, GLIS2, PRKD1, TMEM259, RPS24, CDC42, SMAD7, VAX2, RAB9A, PDZK1, CXCL13, RBM15B, EN1, CTNNB1, DEFA1B, EXOC6, IL17RB, RIMS3, CUL7, CHRM4, KCNJ1, TEK, SLC6A18, NLRX1, SCARA5, NARS2, CLDN18, AGFG1, C1QTNF3, SDHB, IRF4, PSMB11, DNMT3A, PRAMEF5, KCTD8, PTEN, NKX6-2, RAC3, FECH, MSRB1, OR8A1, HCN3, PIK3R2, MTMR6, PSMD12, HSF4, PDGFRA, TWIST1, HLA-A, EIF4ENIF1, CST7, FGF8, KCND1, CENPA, NOCT, POLR2F, ACAN, NPR1, PIK3R3, UBE2J2, SGIP1, TBC1D15, MRPS9, ARHGEF10L, RPS6KA5, KBTBD12, SLC8A1, SYP, GPC3, REG4, BTRC, POLR2B, CSF2, YAP1, RBMX, NFYC, OCLN, TARDBP, PXN, SUV39H1, IFNA10, ABCC9, SLIT1, SLC25A12, GNAI3, MX2, PPIL1, TAS2R19, GRK7, SYCP1, ZNF219, FADS1, SMAD2, PRMT8, COX8A, TXK, MYH6, AKT1, SRD5A1, GRIA3, GUCY2C, RO60, DUSP16, PRKCA, ISL1, PSMA6, SYT1, DYNLT4, TRH, SLC1A7, H4C9, CBLL1, CLIP3, RPS21, ATAT1, ADCY6, TMOD2, SERPINB1, MOS, ELOB, CELA1, SMN2, CDKN2B, PIN1, EDN2, PDGFA, PPP1R1B, L3HYPDH, SNX27, CRYM, ZC3H12A, AP2M1, SFRP2, RPS27L, UBA52, ITSN1, HLA-DRB3, ADRA2C, HMGA2, SLC2A1, FGR, BIRC5, ALKBH8, SDC2, MST1, FHOD3, SMURF1, STK16, PGM5, SLC1A2, USP28, PAFAH1B2, IDH3B, PLEKHA1, TRIM16, RORA, AVPR1A, CAV2, SOX11, GLMN, POP4, ALDH3A2, PSMB9, PRNP, CUL1, EGR3, PODXL, WNT3A, MEFV, ANK2, CRIPT, SPTLC1, WWC2, ALDH3B2, RAG1, COL4A6, PIAS3, ZDHHC7, TNFSF18, OXCT1, SLC25A6, HNRNPA2B1, ARPC3, SRD5A3, DYNLT1, DUSP22, H4C1, FDPS, OGG1, CD7, SLC9A5, ZFP36L1, CCL21, GCAT, PDPN, MYC, PDE12, TJP1, ALDOA, MTERF4, TXLNA, B3GALNT2, DSC2, SIRT1, CD8B, PLCB3, PTPRA, JAK3, HOXA5, RAB11FIP5, HAO1, PTHLH, IFI6, CA9, AMDHD1, HBP1, CLIP1, NR2E1, PNPO, UBE2R2, NDFIP1, TRIM54, PTPRK, CXCR5, CHST12, UBE4B, TEKT2, THOC6, ELP1, WNT10B, UGT1A4, KCNH1, POLR3H, AK7, HUS1, OR10K2, VTI1B, ARNT, PPY, ATP5F1A, GNG12, GK, FUT8, IL10, CPEB3, ABCD2, MYO10, SYTL4, CCL19, LMAN1, USP2, CR1, HNMT, CEP192, CPLX2, SREBF1, MGAT1, FOXH1, GALR1, SNCA, LPIN3, CYP24A1, PKD2, RGS9, GPRC6A, LRRC8A, ANAPC11, PAFAH1B1, MICA, SAMTOR, SRPK1, IGF2, UTS2, C3, DBH, ALMS1, SLC7A6, ADM, CITED1, CDH1, MRPS7, HSPA5, SLC12A6, CSK, CRLF1, PIK3CA, CD47, CTDP1, BMP6, ACR, DAG1, GPAM, SEC24D, DLG1, SMAD5, PNLIPRP2, COBL, PCGF2, ATP11A, SLC10A2, NMUR2, MX1, SEMA3C, UBE3A, GCG, INSR, BIRC2, MTARC2, CCAR2, DACT2, TCP1, STOX1, XRCC2, PTK2B, BAG1, WNT1, DNMT1, LCE1D, RPS25, NKX3-1, ERLIN1, NIPBL, STK11, NCK2, LCN1, RPL22, CLCF1, OR6N1, ADSL, BBOX1, HBEGF, FEN1, HOXB4, DDAH1, CHAD, PLAUR, ADCY2, HS2ST1, BFSP1, KSR2, TGFBR1, SYT16, FGF6, APEX1, SLC7A1, CCR1, LDB3, FBXW7, SYNPO, RDX, OTULIN, ADK, TTC17, PRKAG3, MTIF2, CENPW, CD19, EZR, CXCL12, KANK1, H2AC14, RBPMS, SLC26A4, EPB41L5, POSTN, SOCS3, APOA2, PFDN5, RRM1, THEMIS2, SCGB1A1, ADH4, MREG, SRI, USP15, RAB38, PYDC1, CD55, CBLB, RPL7A, OSCP1, CXCR3, ANK1, CRLS1, AP2B1, OGDHL, USP36, DGKB, PRKCQ, YWHAH, APP, CNP, PAX2, ARRB2, OR8J1, H4C2, MITF, GLRB, TADA2A, TDRD5, PTPRZ1, BAD, EIF2B1, ATF4, ERCC3, NTRK1, GPR107, CYP7A1, APOB, KCNQ1, SAP30, SLC61A1, NUAK1, TNFSF4, BMP1, BCAR1, ABCD4, RHOQ, TTK, CCNK, SNX1, HAMP, GNB1, RANBP1, EIF4E, PEX12, SCNN1A, BRCA2, PAWR, CD93, USP54, ADO, CPLX1, MICALL1, FOXL2, TLE2, BPGM, THEM5, WDR24, CHCHD6, PASK, RALGAPA1, CACNA1B, ZBTB16, HSD17B6, FZD1, AMD1, SOX4, TMEM107, LRRC10, ADRB3, KHDRBS3, PTPRM, H3C10, POLE3, NODAL, ACVR1, TNFRSF9, RBM38, DMRTA2, COQ2, LCE4A, CATSPER4, PAK1, TFAP4, BCR, ISYNA1, ACSBG2, SUPV3L1, KLHL8, ADPGK, PDE8A, KCNB1, NELFCD, F2R, KPNB1, KAT2B, L3MBTL1, ATP4B, SCN2B, ATP1A1, DKK1, INS, LCK, ARV1, PPARGC1A, BUB1, PSMB1, TGFB1, CIB2, DCTN1, TFB1M, CPA2, SETDB2, ELANE, ENTPD5, EPS15, OCRL, BCKDHB, KLC1, RND1, UQCRQ, E2F1, SND1, KCNE5, KCNE2, CNGA1, RFC3, TGFA, ERLEC1, YIPF6, OGN, MYL9, NRAS, PLCG2, NR1H4, SP1, GDAP1L1, GPR6, BSG, POU2F1, IRF7, TNFSF14, TH, MESP1, UGT1A6, ADAM17, RAB15, DAPK3, SLC6A1, PPP4R1, C6orf89, ERBB2, NUP153, NEU1, UPF1, RPS28, SLC26A7, PTPN6, NRP1, RPL23, SNRPB2, ABHD3, LIPE, DUSP10, SHANK3, MTPN, H2AX, HES7, EFHC1, PLA2G4D, RICTOR, ITK, DZIP1, NHERF1, RBBP4, WEE2, SLC16A5, EREG, MYBPC2, MT-ND4, RUNX2, HRNR, FFAR2, SLC47A2, IL12RB1, MLH3, PIM2, BLK, DMBT1, PPARA, CCN6, ETV4, SLC26A3, CHRNA3, PENK, CCT5, CORO1B, SF3A2, FYN, TNKS2, BLVRB, RAB3GAP1, ARHGAP9, FMN2, ALDH9A1, C20orf173, UCN, THRA, APPL1, UQCC3, SYT7, LRP6, TMIE, CASP9, CNEP1R1, NCF1, IGSF5, CNOT12, PRKAR2A, FER1L5, MAPK12, STAG3, ACE2, PRKG1, TFE3, CENPP, EXOC2, ENO3, H2AC18, RPS6KB1, TNFRSF13C, AK9, BMP5, ST6GALNAC6, CFH, IL17A, NLGN3, SOX8, CHCHD4, CASQ2, CYP3A43, SLC29A4, ADIPOQ, NDC1, HR, GAS6, PTPN2, IL11, CFP, HLA-DRB5, ATP6V0D2, CNOT6, MORC3, ADAM7, H2AC20, HLA-DQA1, CCND1, RELA, PLA2G6, SLC5A10, FUT1, JAK2, PCID2, N4BP1, BAK1, PLCXD3, BNIPL, POFUT3, IFIH1, MTPAP, GNA13, CLK3, EP300, AQP8, OIP5, ARHGAP35, MYLK3, MYRF, FGF19, ANP32E, PPP2R3A, SNX9, CSNK2A2, PRDM16, TUBA4A, P2RX6, SNAP29, NR2F2, CNTN2, SLC6A3, H4C14, ZNHIT1, IFNA4, CCR7, DDB1, BMPER, WNT6, MAPDA, DLG3, RAD9A, SMAD4, PPA2, ILRUN, NOG, CSF1, ABCD3, PARP1, MECP2, JAM3, MAD2L1, TCAF1, FRS2, APOOL, ZACN, BCL2L2, DNAJC4, DGKG, PTK7, GUK1, CXCL9, FBXO7, H3C12, FABP6, TUT1, VMA22, PDE1B, HK1, EVI5, MED26, CARMIL1, SNX25, FBN1, MED31, MRPS14, DNAH1, MCM6, TLR8, MYO1A, P2RY2, FZD4, AMPD2, TUBA3D, BANF1, FLNA, ZDHHC23, VPS4A, NEBL, RAPH1, VEGFC, CYP2C9, IFNAR1, GH1, CHRNA1, SCN11A, PLCB1, STAP1, DDIT4, ZEB2, RANGRF, ICA1L, S1PR3, JPH1, OTUD5, CAV1, TPTE2, CMBL, CARTPT, BMP7, SCNN1B, SRSF9, RBM25, FNIP2, RPL18A, PTGER4, LMO4, ATP7A, SLC7A3, RUVBL1, ATP6V0E1, ARHGDIA, PKN1, KLHL3, WASF2, EVPL, RPL29, CLN5, SGMS1, CD300A, ACTN3, PDE4B, MGME1, ELAC2, ITGA3, ABCD1, RPL26L1, PRRX1, F12, FANCM, SEMA4D, CCDC13, METTL3, HCLS1, STX7, SLIT3, GSC, PSMC3, DTYMK, FASN, UBE2I, ARL8B, GNAO1, PLN, RPL7L1, GJA4, TRIM27, PSMF1, ACLY, GSK3A, ITGB1BP1, SNTA1, CHRNB2, ITGAE, VTI1A, ABCA12, COL14A1, PTGES2, NCBP2, NCOA6, FANCD2, INF2, MYH9, GATA6, IL20, GLI2, TNF, SIX1, RPL10, HRG, MBL2, AKAP9, PDE2A, GREB1, DMRTA1, SLC25A3, RHOT1, KLRC4-KLRK1, HACL1, AFF3, HTR2A, SEC23IP, UQCR10, HMGB1, HSD17B8, NAT8, FADD, RPP38, MDM2, NR4A1, USP47, CDKN2D, DRD5, NEMP2, RAB3B, KLF4, ATRAID, GTF2H4, PLB1, ITPR2, DEFB128, STAT3, ST6GALNAC4, SGO1, LRWD1, ARPC2, RORB, PPP1R12B, SEMA3A, TSGA10, EPHA3, MARCO, TRAPPC4, TRMT9B, MTMR4, ACER2, CNIH2, CTTN, RPTOR, JUNB, LCLAT1, DHX57, CAMK4, PIP4K2C, ATP6V1C2, PANK1, PUS7, CHSY1, CDKN1A, ANXA6, SPACA1, IL4, RFC2, PLK2, TCF7, CENPF, CDC6, DUSP4, EMP2, STAU1, PCDHB14, MAN2A2, C1QC, GPER1, LRPPRC, ENSA, MBTPS2, KCNE3, FRZB, SUFU, PICK1, IL27RA, RARG, MAPK8, LYN, MFHAS1, RBM15, NAA25, FMR1, AXIN2, MOSPD3, FGF2, TMEM38B, CXADR, BCAP31, SETD7, ZP1, MYH3, DNAJB11, PEX19, SOD1, ERBB4, TAF9, RXFP3, MRTFA, TPM4, RETN, BIRC7, PPP2R1B, H2AZ2, ATXN7L3, FRAT1, VAV3, TOMM70, ATXN3, FOXP2, PHF6, CDK5R1, SPIDR, S100A10, SBDS, NLRP11, TDRD12, PDS5A, ETV6, THPO, SH2B1, NRG4, WWOX, ERP29, EZH2, TIMM44, PBX1, ID2, GIP, NME8, MELTF, DDC, GHRL, SELE, FBF1, PDXK, BCL2L11, CD3D, CDC50B, SLC44A4, PPP2R5A, USP14, PIGL, DCHS1, KIF24, GLUL, NGF, AKAP5, PRKACB, CDK2AP1, COL2A1, DCTN4, HYAL2, HS3ST5, MAOB, AGTR1, PSME2, SERP1, CCND3, IMPACT, MAP3K14, DOCK1, ADGRG1, CRY1, CYP27B1, RPL27A, EXOSC5, UQCR11, H2AC4, EDNRB, STAT5B, CLIC5, THBS1, KCNMB3, SIRT2, CENPN, CD36, SLC26A6, PARD6G, LGR6, PTPRO, TAMM41, ATP6V1D, ALDH1L2, TMED7, SLC12A2, CNOT9, TPD52L1, TMED2, ADAM10, GABRA5, ATP7B, SOD2, NRL, RPS29, CD8A, ITPR1, PSMD13, U2AF1, BBS4, RTF1, DNAJC27, CD46, CFL2, MAVS, PTX3, BCL9, SLC9A1, LOXL2, DAZL, NLGN1, PDE6B, OGDH, SHBG, ADCY8, TAB2, PIWIL2, YTHDF2, MSH6, VPS33B, RAB9B, SI, ATG7, LRRK2, CTNNA3, PTCH1, HTRA2, PARP3, SUCLG1, HSD17B4, SNAPC1, ZNF639, SDC3, MIF, CRIPTO, SLC25A17, CDC5L, CLTRN, ERI1, ANAPC1, TUBA1A, UBC, TLR9, CDC14C, FMO1, NAP1L1, DDX3X, SPINK5, DIABLO, PSMD9, PDLIM5, CRYAA, KISS1R, RUVBL2, SMNDC1, F13A1, GNAS, GTF2A2, DEFA5, MED1, MMP14, NFIX, LRP8, MCU, BMI1, NR5A2, SCN1A, NRBP2, TRPV4, AGR2, PGA5, MCUR1, CIART, TJP2, SYNJ1, MFNG, TFDP1, IL2RB, AURKA, EIF4A3, ARHGAP6, IL18, VAMP3, POLR2E, SPARC, PDCL3, SKA2, ARPC5, H4C6, RIMS1, PACS1, UGT2B10, IFNA6, DCPS, TMOD1, PTPN3, ANXA1, CMPK1, NDUFB4, TERF2, HENMT1, FOXJ1, CERS1, ASH1L, AZGP1, PRELID2, CELSR3, LASP1, PPP3CA, CRH, KCNJ11, USO1, STAT2, NLRP12, RAD18, DRD4, ZW10, SLC25A23, MAPKAPK5, ATOH8, DUSP3, SNAP47, CCDC125, HAUS2, ATAD2B, KCNIP2, SKIL, PLXNB2, PARP10, CCN5, LDHA, HTR1E, SAT2, APOH, ERH, RPL26, ATP5MC2, NR2C2, DNAH12, WASHC2C, KCNJ5, ARHGEF25, TTC7A, PIK3R1, HNRNPUL1, EIF2B3, RIPK2, NT5C2, SHROOM3, SH3GL3, RABGAP1L, GAB1, BMP15, MYOF, LTC4S, HLA-E, PITPNM1, CHMP4B, PSMD8, CASK, VPS8, YWHAG, APC, NDUFAF6, EPHB2, CDC42EP3, ST3GAL4, FIS1, ATP6V1C1, INTU, MTOR, DRAXIN, GPI, KAT8, HLA-B, TNNI3K, MAP4, KMT5A, HCK, FES, POLR1E, DMD, WDTC1, OR10H2, CACNA2D4, GJA1, PIAS4, CDKN3, KIF18B, ABL1, ENG, RPSA, KCNK18, CEP72, ILDR2, GRM7, SLC17A7, APOC3, TEX12, P3H3, ENO1, WSB1, AP3B1, IL36RN, NUP42, CFL1, PDE6D, TDG, AKT2, CDK5, PPP1R13L, PHF20, NOTCH1, SPR, TMEM161A, KIF18A, APOA5, CNOT4, SYS1, APOA1, NCOA2, MYOG, CATSPER2, RPA2, PDIA2, KMO, SLC6A7, MYL10, HES1, SNX3, IDE, SLC22A5, CCL22, JUN, ATP6V1G2, GBP5, E2F7, ADCY1, MYO1G, CUL3, PARD6A, PRKCE, CSNK1E, KIF1C, CMKLR2, HTR1F, GALNT1, ABCG1, SLC1A1, ASB2, MPC2, STX12, AHR, CLEC4D, COL5A1, AGT, FGB, MSH2, C2CD4C, NAXD, ECE1, GGT7, WASL, PSMD11, NTHL1, GPR174, GPR183, B3GALT6, SLC43A1, PDE4D, TNR, SFRP5, FTH1, PHLDA3, DHRS4, KIFAP3, PGC, VIM, NME3, ANGPTL3, OTX2, JPH3, ARX, SLC25A13, SLC16A2, VNN1, DHFR, SRPX, RIC8A, TPR, BICC1, WAC, DGKZ, CD44, PTDSS2, RAD50, RAD21, PLA2R1, CPSF3, WNT5A, KAT2A, ITGB3, UQCRB, MMP9, SF3B6, PCK2, RPS6KA2, DOLPP1, P2RY1, CYP4A22, MAP2K2, FZD3, S100A12, DMAP1, TADA3, CLCN4, CDHR5, MCPH1, CDK6, ISG15, GTF2H3, NCOR1, GNGT2, COL11A1, RDH10, CAMK1D, AXIN1, SLC25A1, LMO2, EYA2, SHH, POLA1, ELF4, WEE1, BBS7, PEG10, ACTN2, GGCT, CTBP1, RPS27A, HLA-DRB1, MAP2K6, MARCKS, SASH1, TAF10, IGFBP5, FGF13, GPX8, ALOX5, EDEM1, FBLIM1, TGFBR3, NOS2, KLK14, MGST1, STRADB, MAP3K6, SSX5, PRKCB, PARK7, RRN3, SNAI2, HNRNPK, SLAMF1, CALM3, AVPR2, NUP43, ECT2, PFN1, NUP107, TRIAP1, EPHB1, BMP8A, PSMB5, TAS2R8, LAMA2, IL36R, CBS, SLC34A1, CDHR2, PLXND1, ACVRL1, NDUFC1, AP3D1, SYN1, NUP62, AKTIP, DLX5, VEGFB, UQCC2, NLGN4Y, CYP1A1, PIAS2, NDUFV1, MYH7, WDR48, GGTLC3, GREM1, UBN1, PHYKPL, FOXO3, ATP6V1G3, KLHL24, AREG, DIAPH2, GOLGA4, SHISA5, FBXL15, PLAT, TNFSF11, KRT2, NOL3, ALYREF, PCTP, PTK6, GYS1, SCRN1, SCN5A, CALM2, AURKB, ADRA2B, GAPDH, TRIP6, BCL10, ARAF, YRDC, NUP98, POU4F1, SOAT2, MYO6, SDAD1, ZNF599, EPB41L3, SLC18A3, RAP2B, CD28, PSMB2, TPCN1, SPTBN5, MYO9B, C1QL2, FNDC5, CENPM, POU4F3, STXBP5L, PIP4K2A, ROPN1B, XCL1, TGM5, MED11, FABP4, SEMA7A, NKX2-1, EED, PAXIP1, ATOX1, PRKAA2, IGF1R, HDAC1, BRF1, GNPTG, ATP5IF1, TYRP1, NSFL1C, POLR3GL, NOX4, F2, SLC24A4, CEP120, TSC1, DNAJC15, ST3GAL3, WNT3, LAT2, HFE, SNAI1, HIF1A, LRRC17, ALPK3, CREBBP, MAGOH, ATP8B1, GRIK2, PIK3CD, CNIH3, MMP16, SHANK2, RB1, GSTM2, SLC4A7, TMED3, RPL17, IDI2, BMPR2, KCNQ4, CLVS2, ATP2B4, PTK2, MINPP1, CCNA2, LRP5, NSMAF, PDCD1LG2, BCL2A1, WASHC1, UTS2R, POLE2, NR1I2, ITGB2, CHD3, UBE2J1, ADPRS, NDUFB11, TESK2, NME7, OR1E1, PREX2, SNX19, EPAS1, PPP3CB, DEGS2, TBX20, ACTB, RRP1B, WFDC6, TAF2, LILRA2, F11R, MAP3K13, TP53, P2RX4, RASGEF1B, STAT6, MRPL51, F2RL1, MCM8, CSH1, LMNA, CRACR2A, ITIH5, VCP, CLSTN1, ARL6IP5, C4BPB, F3, WDR35, RACK1, ETV2, HTT, TMBIM1, REG3G, CLDN16, TLR4, GPC1, OTUB1, GTF2A1, KIF15, HSPA1L, ATP5PO, ATAD5, TNFRSF21, EDNRA, XPNPEP1, PMVK, NGFR, SLC1A4, SRSF10, RASGRP1, RARA, CTIF, NMB, SHC3, FZD6, DNTT, MTDH, PLA2G15, GRM4, PSMB4, EEF1A1, LEO1, CLDN5, NEFM, CD81, NPPC, CYBA, CTSL, PRKCZ, MRPL47, AKAP12, KLK8, TNFAIP3, FMOD, IL20RB, CDC27, SGCA, STK38, KCNK17, CBX4, MAPK15, NR4A3, CHCHD1, KLF10, TRIM28, PTPN11, SYCP3, ITGAV, KYNU, KLK7, ARFGAP3, AGGF1, EPHB3, DLD, OFD1, KRAS, PYCR2, XBP1, EIF2B4, PSMB7, TP73, CCL3, POLR1A, STEAP4, LRRTM2, PTPRC, GALC, PTGDS, LINS1, LSR, C9, FOXN1, CANX, ITGB5, LIMS1, ARRB1, KIR2DL5A, DNAJC5, SLCO2B1, TANC1, AIM2, FPR2, IL1B, SPTB, HNF4A, HIPK1, TOMM7, ASAH2, SAR1B, HAS2, IGFALS, MYB, TAX1BP3, PAM, PRDM5, SHROOM4, UNCX, MAP4K1, PIGA, PSMD5, HOXC6, SWSAP1, MSTN, ABCA4, TRPC4AP, SRGN, TBC1D10C, USP6, PBLD, PSMD10, SOS1, EGF, SNTG1, ARHGAP4, STK26, PRKACA, RHOA, ARF6, NDST2, ATP5MGL, WNT7B, ANGPT1, GABRA2, DAXX, ASCL1, YES1, ATP1B3, LAMP1, MRPS34, VAMP5, CCNB1, TGFB2, PELI1, LEP, KIF2A, H4C3, SERPINE1, PABPC1, OXT, PPCDC, FXYD5, XRCC3, ENTREP3, GJB6, TBX2, FOSL1, RBX1, PSMC4, AP3M2, NAALAD2, SIPA1, RNF2, PARD3, HTR3A, EEF1D, PCDHGB1, GALNT7, CACNA1G, RBBP8, UHMK1, FYCO1, CAMK2D, RHO, RNF40, DUSP1, NUS1, DLC1, AGER, PHACTR1, CERK, LDB1, WFS1, OSTC, OPN1MW, WRNIP1, PF4, PLXNB3, GPLD1, POLR2J, COX7A2L, RNF10, EGFR, PNP, RAB7B, BID, TCF7L2, SHC1, DAD1, DNPH1, MKS1, ERRFI1, COX6B1, PSMB6, TNK2, CCL25, RPL21, CASP1, MUC2, NRXN1, BMPR1A, TBC1D22B, SKAP1, HSP90B1, CD244, RC3H1, NHERF4, HEG1, NDUFB7, HACD3, PYCR1, RDH14, TNFRSF10A, RIDA, HYCC1, RXRA, COX6A2, PRKAG2, CNGB1, SLF1, NSMF, JAG1, TNFRSF11B, IGF1, PRKX, CAPG, TAF1, TIGIT, VIL1, AKR1C3, DICER1, ABCA7, DPP10, NDUFA1, CHPF, TMEM120B, MAP2K1, EIF3A, HOXA2, ESR1, SLC12A5, SPO11, HMGCR, VANGL2, AVP, DST, GTF2F1, SCARB1, SRF, PPARD, COL25A1, GDF11, ABAT, IL12B, DEFA3, NFATC4, CRYAB, HMGB2, GDF2, STN1, KCNJ12, CLNS1A, GALNT2, SPPL2A, NCR1, CYP4A11, PTPN22, DENND5B, RIPK1, FABP2, ARL2BP, TTF1, MAP1B, SPRED2, VPS53, RAC1, ITSN2, MYBPC1, PML, ITPR3, SERPINF2, PRELID3A, ANP32B, RNASE7, AGPAT2, ENO4, KDR, PPARGC1B, EIF2S1, JUND, PGLYRP3, UBXN4, FEM1B, CD80, COL6A2, SLC24A5, KIF17, CACNB2, ADRB1, DNAI1, IFT20, SYN2, DNAAF5, ARHGEF5, HNRNPF, SPTBN4, NUSAP1, CPLX3, CD24, RPL13, DNM3, PXDC1, PCK1, DAB2IP, USP22, MACROH2A2, WNT7A, GPR171, HBG1, MAP2K5, FGF10, H4C5, SSTR4, RUFY3, IGL, VTN, DYDC2, MAP3K20, LTF, SLN, CDH3, VPS36, LDHAL6B, KCNC2, MED13L, PSMA5, STK31, INPP5K, CPNE3, CLTC, LCP1, HAND2, IPO13, GRID2, DNAJA1, GPX4, SMPDL3B, UCHL1, FBXW11, PIK3R5, ARF4, HSP90AA1, PDE6A, POLR1D, AP3M1, BTN3A2, MSRA, LIMK1, BCL2, ZNF318, MAPK13, PTAFR, PPP1R15A, NOS1, RCC2, PRKAR1A, NDC80, CPLANE1, SYK, PRM1, PSME4, SLC3A1, STRA6, ALOX12, MYD88, MMP1, CSNK1G1, NXF1, EEF1G, RIPK4, FUS, HGF, INPPL1, DSCAM, NEU4, PSME1, HEXA, YBX3, GRXCR1, BMERB1, CLEC6A, PSMD7, CDC73, PLPP3, CYLD, DNLZ, RAB31, CENPT, TRAF4, CORO2B, GRIK5, P2RX7, PTF1A, GTPBP4, PSMB10, NRG1, OR9K2, UGT1A7, COL4A1, AR, CALM1, ASPM, PHF8, PTS, ZBTB33, LIF, DLL1, AVPI1, ITGB4, FLRT3, CXCL3, FGFR2, ST8SIA2, STX1A, IFNG
Column: pone.0200003.s006.txt--ADH6

Paper: PMC6049916 (part 6 of 145)
